Paper: PMC2996992 (part 1 of 2)
Gene lists read by software from the paper's tables and supplementary files (Rummagene). Names were converted to human gene symbols, whatever the organism studied; row order is not kept.

Column: 1471-2164-11-496-S2.XLSX-D0D1AS-Gene_Lists
Caption: The **2**  Additional file 2GO enriched alternate exon usage. GO enrichment analysis results for transcript lists showing alternate exon usage generated in pair-wise analyses to D0  Click here for file
Genes (13): MCL1, ACIN1, ARHGEF1, CELF2, NUP62, PRPF31, PTGS2, FASTKD2, PQBP1, NDRG1, ARHGEF18, LTA4H, ARHGAP4

Column: 1471-2164-11-496-S2.XLSX-D0D1AS-Unnamed_7
Genes (19): TNFRSF1A, EPRS1, NOTCH2, MCL1, FBL, PTGS2, ARHGEF1, IKZF1, MYB, RUNX1, ACIN1, ARHGEF18, NUP62, IFI16, ARHGAP4, CASP8, PLEKHG2, DIAPH2, NFKB1

Column: 1471-2164-11-496-S2.XLSX-D0D1AS-Unnamed_8
Genes (18): CASP8, ARHGEF18, RBM23, FTSJ3, MYBBP1A, CD74, FBL, TNFRSF1A, RUNX1, NOTCH2, FOSL2, PTBP1, RGL2, NUP62, EPAS1, TIAM1, NFKB1, ROCK1

Column: 1471-2164-11-496-S2.XLSX-D0D1AS-Unnamed_9
Genes (17): CD74, RGL2, NOTCH2, FGD3, PLEKHG2, CFLAR, FTSJ3, PTBP1, PDCD4, RTN4, FARP2, RREB1, SRSF2, NUP62, CCT7, HNRNPDL, ACIN1

Column: 1471-2164-11-496-S2.XLSX-D0D1AS-Unnamed_10
Genes (16): HNRNPDL, FGD3, CELF2, SRSF7, SRSF2, MYB, RASA1, TIAM1, FARP2, RTN4, RGS14, FASTKD2, ARHGEF1, IFI16, PDCD4, FLT1

Column: 1471-2164-11-496-S2.XLSX-D0D1AS-Unnamed_11
Genes (15): PLEKHG2, FGD3, POP1, MYB, FOSL2, TNFAIP3, RASA1, CELF2, SRSF7, GTPBP4, IFI16, FARP2, MCL1, TRA2B, BIN1

Column: 1471-2164-11-496-S2.XLSX-D0D1AS-Unnamed_12
Genes (12): TRA2B, ARHGEF1, MCL1, TIAM1, POP1, TNFAIP3, IQSEC1, IFI16, PRPF31, SRPK1, TXNDC5, NFKB1

Column: 1471-2164-11-496-S2.XLSX-D0D1AS-Unnamed_13
Genes (13): MCL1, SRPK1, PRPF31, MBNL1, TXNDC5, NFKB1, PDIA5, PRPF4, FARP2, FGD3, NOTCH2, CHD1, CFLAR

Column: 1471-2164-11-496-S2.XLSX-D0D1AS-Unnamed_14
Genes (12): PRPF4, TSEN2, ARHGEF1, NOTCH2, CFLAR, SLC27A4, PTBP1, RTN4, NUP62, NFKB1, FMNL2, MCL1

Column: 1471-2164-11-496-S2.XLSX-D0D1AS-Unnamed_15
Genes (12): NOTCH2, PRPF4, PLEKHG2, CD74, RTN4, RBM23, FARP2, CREM, PTBP1, PAK1IP1, RASA1, CHD1

Column: 1471-2164-11-496-S2.XLSX-D0D1AS-Unnamed_16
Genes (10): PLEKHG2, RASA1, CTNND1, ROCK1, FMNL2, RAB27A, RTN4, IQSEC1, NUP62, DROSHA

Column: 1471-2164-11-496-S2.XLSX-D0D1AS-Unnamed_17
Genes (9): RASA1, PTGS2, DGKA, TNFAIP3, ROCK1, RBM23, FTSJ3, TRA2B, PDCD4

Column: 1471-2164-11-496-S2.XLSX-D0D1AS-Unnamed_18
Genes (8): RASA1, ELF1, SRSF2, TPP1, RGL2, DROSHA, TNFRSF1A, TNFAIP3

Column: 1471-2164-11-496-S2.XLSX-D0D1AS-Unnamed_19
Genes (10): RASSF5, SRSF7, SRPK1, TNFRSF1A, TRA2B, STARD4, RGS14, TXNDC5, ROCK1, SPRED2

Column: 1471-2164-11-496-S2.XLSX-D0D1AS-Unnamed_20
Genes (10): CREM, RUNX1, SRSF2, RASSF5, EPAS1, ROCK1, SRPK1, RREB1, SPRED2, TXNDC5

Column: 1471-2164-11-496-S2.XLSX-D0D1AS-Unnamed_21
Genes (9): PARP1, TRNT1, RTN4, CD74, ETS2, RASSF5, CASP8, TIAM1, SRSF7

Column: 1471-2164-11-496-S2.XLSX-D0D1AS-Unnamed_22
Genes (8): CASP8, FARP2, TSEN2, JMJD1C, TNFAIP3, SRPK1, CTNND1, ZDHHC16

Column: 1471-2164-11-496-S2.XLSX-D0D1AS-Unnamed_23
Genes (6): ZDHHC16, TNFRSF1A, TRNT1, CFLAR, CTSS, ZBTB1

Column: 1471-2164-11-496-S2.XLSX-D0D1AS-Unnamed_24
Genes (6): TXNDC5, CFLAR, CD74, ACIN1, TSEN2, DPYSL2

Column: 1471-2164-11-496-S2.XLSX-D0D1AS-Unnamed_25
Genes (5): ELF1, ZDHHC16, CD74, FLT1, VARS1

Column: 1471-2164-11-496-S2.XLSX-D0D3AS-Unnamed_6
Genes (14): ERC1, ACIN1, KAT6B, PDCD6IP, STAMBP, PQBP1, PARP1, PTPRC, CRBN, DDX39A, HIPK3, HDAC9, FYN, CELF2

Column: 1471-2164-11-496-S2.XLSX-D0D3AS-Unnamed_7
Genes (20): AHR, DDX39A, PTPRC, CELF1, NXF1, ERC1, SIGIRR, MBNL1, NUP62, HDAC4, TSPAN5, LONP1, SPRED2, PQBP1, PRKAA1, EXT1, ERCC2, RUNX1, HIPK3, TRAF3IP2

Column: 1471-2164-11-496-S2.XLSX-D0D3AS-Unnamed_8
Genes (23): TSPAN5, ERC1, APTX, EXT1, SPRED2, RPP30, U2AF2, CELF1, NUP62, NXF1, RUNX1, BNIP3L, MYEF2, FANCA, RTN4, NUP107, ERCC2, ILF3, FLT1, HIPK3, CSE1L, MCL1, DDX39A

Column: 1471-2164-11-496-S2.XLSX-D0D3AS-Unnamed_9
Genes (22): KAT6B, DDX39A, BNIP3L, CELF1, RPP30, MCL1, U2AF2, ERC1, ECI2, NXF1, FANCC, HIPK3, NUP62, CASP8, PDCD11, DUSP16, HDAC9, PRPF31, NFKB1, QKI, NUP107, AHR

Column: 1471-2164-11-496-S2.XLSX-D0D3AS-Unnamed_10
Genes (27): MTCH1, DDX39A, GPHN, ZNF638, TNIK, PML, MSH6, NUP93, CCT7, HDAC4, PRKAA1, NXF1, PRPF31, CELF2, PSMC5, CASP8, RANBP2, KAT6B, NFKB1, NUP62, CFLAR, QKI, ACIN1, RPP30, ERCC2, RBM25, POMT1

Column: 1471-2164-11-496-S2.XLSX-D0D3AS-Unnamed_11
Genes (26): FLT1, SRSF2, NUP93, PRKAA1, DUSP16, PDCD11, MTCH1, ERC1, GPHN, CSE1L, U2AF2, RBM25, RBM23, POMT1, PSEN1, NUP62, TP53BP1, GTF2H4, MCL1, STAMBP, CELF1, APC, ECI2, RPP30, G3BP2, CFLAR

Column: 1471-2164-11-496-S2.XLSX-D0D3AS-Unnamed_12
Genes (26): CCT7, ECI2, DNAJA3, QKI, RTN4, PSMC5, APC, RBM25, MSH5, ILF3, STAMBP, NXF1, SRSF7, MAPK8IP3, PDCD11, MAP3K5, PSEN1, CELF2, CSE1L, SRSF2, CELF1, FYN, G3BP2, RUNX1, KAT6B, ACIN1

Column: 1471-2164-11-496-S2.XLSX-D0D3AS-Unnamed_13
Genes (24): PSMC5, SRSF2, ERC1, MCL1, RTN4, TRA2B, NCOA1, CELF2, CELF1, NFKB1, POMT1, PML, NUP62, RPP30, TP53BP1, DNAJA3, ILF3, BNIP3L, CHD1, MAP3K5, FTSJ1, NUP93, SRSF7, SLC25A17

Column: 1471-2164-11-496-S2.XLSX-D0D3AS-Unnamed_14
Genes (27): TRA2B, POLB, ERCC2, NUP62, ERC1, SQSTM1, SNRPB, FYN, SRSF7, HIBADH, RUNX1, BNIP3L, RTN4, MTCH1, CFLAR, NFKB1, G3BP2, CCT7, NXF1, MAP3K5, YME1L1, MCL1, PRPF31, PML, STAMBP, FOSL2, CELF2

Column: 1471-2164-11-496-S2.XLSX-D0D3AS-Unnamed_15
Genes (25): BNIP3L, TRA2B, POLR3A, FYN, NUP62, CELF1, SNRK, ERCC2, POMT1, ZNF638, ILF3, MAP3K5, RPP30, MTCH1, SNRPB, HIPK3, PML, SF1, CFLAR, NFX1, NCOA1, CHD1, YME1L1, APTX, NFKB1

Column: 1471-2164-11-496-S2.XLSX-D0D3AS-Unnamed_16
Genes (21): SNRPB, RBM23, CHD1, CELF2, RAD18, NFX1, FOSL2, CFLAR, ASB1, ILF3, PML, MTCH1, PRKAA1, SQSTM1, SF1, TTF2, MCL1, U2AF2, MAP3K5, CCT7, STAMBP

Column: 1471-2164-11-496-S2.XLSX-D0D3AS-Unnamed_17
Genes (21): POMT1, ASB1, PML, STK4, PRKAA1, TTF2, MAP3K5, PSEN1, QKI, SF1, HIPK3, CELF1, CREM, YME1L1, MCL1, INTS2, PSMC5, RAD23B, PARP1, HIBADH, NFKB1

Column: 1471-2164-11-496-S2.XLSX-D0D3AS-Unnamed_18
Genes (19): PSMC5, NFKB1, STAMBP, U2AF2, TP53BP1, BCOR, TTF2, CELF2, DUSP16, QKI, TTBK2, PTPRC, MAP3K5, CHD1, RBM25, RTN4, PARP1, PML, MTCH1

Column: 1471-2164-11-496-S2.XLSX-D0D3AS-Unnamed_19
Genes (19): PAK1IP1, NFKB1, CTNND1, PTPRC, MCL1, CELF1, BNIP3L, DDX39A, BCOR, HIBADH, PRKAA1, TPP1, HNRNPLL, PML, DYRK1A, CASP8, RTN4, YME1L1, RBM3

Column: 1471-2164-11-496-S2.XLSX-D0D3AS-Unnamed_20
Genes (21): PSMC5, BNIP3L, PML, CTPS1, PRKAA1, PSEN1, SRSF2, CHD1, CFLAR, PAK1IP1, NUP62, POLR3A, QKI, NXF1, CELF2, STK4, PARP1, PTPRC, SNRK, MTCH1, ELAVL1

Column: 1471-2164-11-496-S2.XLSX-D0D3AS-Unnamed_21
Genes (20): HIBADH, NUP93, SRSF7, TTBK2, SQSTM1, STK4, PSMC5, PDCD11, YME1L1, PRKAA1, PTPRC, RPP30, U2AF2, TP53BP1, AHR, ERCC2, BNIP3L, PSEN1, NFKB1, APTX

Column: 1471-2164-11-496-S2.XLSX-D0D3AS-Unnamed_22
Genes (20): SNRK, DLAT, OSBPL9, CHD1, STK4, PSEN1, FANCA, POLR3A, ELAVL1, CELF1, RUNX1, BNIP3L, PSMC5, G3BP2, TRAF2, NUP62, TP53BP1, RTN4, TRA2B, PDCD6IP

Column: 1471-2164-11-496-S2.XLSX-D0D3AS-Unnamed_23
Genes (20): PML, CELF2, RUNX3, PSMC5, U2AF2, PDCD11, EPAS1, TPP1, DYRK1A, HIBADH, SIGIRR, PRKAA1, TRAF2, RTN4, FANCC, RUNX1, STK4, CASP8, PTPRC, SNRPB

Column: 1471-2164-11-496-S2.XLSX-D0D3AS-Unnamed_24
Genes (19): U2AF2, PSEN1, PDCD6IP, RUNX3, PDCD11, PRKAA1, RTN4, BNIP3L, EIF5, NCOA1, ERCC2, TP53BP1, OSBPL9, POLR3A, STARD4, PTPRC, CASP8, RBL1, SF1

Column: 1471-2164-11-496-S2.XLSX-D0D3AS-Unnamed_25
Genes (18): SEC23IP, PTPRC, PSEN1, SIGIRR, CASP8, RUNX3, TTF2, PSMC5, ELAVL1, BNIP3L, PML, STK4, CFLAR, TNIK, TPP1, CREM, NCOA1, ETS2

Column: 1471-2164-11-496-S2.XLSX-D0D3AS-Unnamed_26
Genes (20): SQSTM1, PRKAA1, PSMC5, SIGIRR, HNRNPLL, EZH1, RBL1, ERCC2, ERC1, U2AF2, PARP1, RTN4, DNAJA3, TP53BP1, RUNX1, STK4, PDCD11, CFLAR, SPTBN1, STARD4

Column: 1471-2164-11-496-S2.XLSX-D0D3AS-Unnamed_27
Genes (18): FTSJ1, TTBK2, OSBPL9, EXT1, DNAJA3, CREM, RUNX3, TRAF2, FASTKD4, FANCA, SQSTM1, RBL1, PTPRC, FLT1, QKI, PSEN1, CASP8, BNIP3L

Column: 1471-2164-11-496-S2.XLSX-D0D3AS-Unnamed_28
Genes (17): NUP93, CASP8, KAT6B, CTNND1, RUNX1, FASTKD4, FANCA, BNIP3L, SPTBN1, EED, FANCC, RTN4, CNTROB, NCOA1, PSMC5, PARP1, PRPF31

Column: 1471-2164-11-496-S2.XLSX-D0D3AS-Unnamed_29
Genes (14): FTSJ1, SPTBN1, ZNF638, RUNX3, CFLAR, SFXN4, ZDHHC16, TTBK2, PTPRC, ZBTB1, STK4, FANCC, CTPS1, SART3

Column: 1471-2164-11-496-S2.XLSX-D0D3AS-Unnamed_30
Genes (17): RTN4, TPP1, PDCD11, RUNX3, SQSTM1, SNRK, G3BP2, NCOA1, TRAF2, RBM23, DHRS13, DLAT, DUSP16, FYN, EED, FASTKD4, CTNND1

Column: 1471-2164-11-496-S2.XLSX-D0D3AS-Unnamed_31
Genes (14): RB1CC1, FASTKD4, CASP8, TNIK, CTPS1, SQSTM1, RUNX3, CTNND1, ERC1, COL6A3, METTL3, PRPF31, DYRK1A, CFLAR

Column: 1471-2164-11-496-S2.XLSX-D0D3AS-Unnamed_32
Genes (15): G3BP2, SIN3B, DLAT, STK4, FASTKD4, SNRK, EED, STARD4, ERC1, ZDHHC16, AHR, INTS2, SQSTM1, CTPS1, TTLL3

Column: 1471-2164-11-496-S2.XLSX-D0D3AS-Unnamed_33
Genes (14): KAT6B, DNAJA3, DLAT, SQSTM1, FLT1, DYRK1A, RUNX3, EIF5, FBXO22, FASTKD4, RBM25, CFLAR, RB1CC1, STXBP5

Column: 1471-2164-11-496-S2.XLSX-D0D3AS-Unnamed_34
Genes (13): RARS1, FOSL2, CFLAR, STK4, AGTPBP1, AHR, FASTKD4, CREM, TRAF2, PTPN18, DYRK1A, G3BP2, ELAVL1

Column: 1471-2164-11-496-S2.XLSX-D0D3AS-Unnamed_35
Genes (12): RB1CC1, NUP62, ZNF638, AHR, KAT6B, SQSTM1, ZDHHC16, ABCA2, EIF5, RBM3, PARP1, FASTKD4

Column: 1471-2164-11-496-S2.XLSX-D0D3AS-Unnamed_36
Genes (11): CSE1L, ELAVL1, G3BP2, EIF5, DNAJA3, MSH6, EPAS1, BRD1, SRSF2, TRAF2, DNPEP

Column: 1471-2164-11-496-S2.XLSX-D0D3AS-Unnamed_37
Genes (9): ZDHHC16, ELAVL1, ERCC2, GTF2H4, SRSF7, TTBK2, ABCA2, FASTKD4, FTSJ1

Column: 1471-2164-11-496-S2.XLSX-D0D3AS-Unnamed_38
Genes (8): ETS2, CTNND1, SENP1, TRA2B, FYN, ABCA2, EPAS1, PRPF31

Column: 1471-2164-11-496-S2.XLSX-D0D3AS-Unnamed_39
Genes (8): FOXP1, EXT1, DNAH1, EPAS1, CTPS1, SNRPB, MANBA, ERCC2

Column: 1471-2164-11-496-S2.XLSX-D0D3AS-Unnamed_40
Genes (8): ERCC2, SF1, PRPF31, ZNF638, EZH1, DIAPH2, ETS2, MAP3K5

Column: 1471-2164-11-496-S2.XLSX-D0D3AS-Unnamed_41
Genes (8): DLAT, TTF2, MSH6, TTLL3, ETS2, MSH5, EXT1, FANCA

Column: 1471-2164-11-496-S2.XLSX-D0D3AS-Unnamed_42
Genes (8): EZH1, HNRNPLL, NEDD4, GTF2H4, FANCC, DYRK1A, FBXO22, EXT1

Column: 1471-2164-11-496-S2.XLSX-D0D3AS-Unnamed_43
Genes (8): PTPN18, AHR, FANCA, ILF3, NFX1, EZH1, QKI, ACSL4

Column: 1471-2164-11-496-S2.XLSX-D0D3AS-Unnamed_44
Genes (8): ZNF638, MSH5, NMT1, FASN, FANCA, EIF5, FANCC, NUP93

Column: 1471-2164-11-496-S2.XLSX-D0D3AS-Unnamed_45
Genes (8): NFKB1, ELAVL1, SART3, FANCC, ZBTB1, ACSL4, CNOT4, SUMF1

Column: 1471-2164-11-496-S2.XLSX-D0D3AS-Unnamed_46
Genes (8): CDK16, ABCA2, MSH6, PDCD11, G3BP2, ACSL4, NFX1, FASN

Column: 1471-2164-11-496-S2.XLSX-D0D3AS-Unnamed_47
Genes (7): PHF21A, TNIK, FASN, EPAS1, GTF2H4, CNOT4, ZBTB1

Column: 1471-2164-11-496-S2.XLSX-D0D3AS-Unnamed_48
Genes (7): EPB41L2, ZBTB1, PDCD11, SENP1, ARID4B, MYEF2, ERC1

Column: 1471-2164-11-496-S2.XLSX-D0D3AS-Unnamed_49
Genes (7): PML, APC, PHF21A, ERCC2, FLT1, TNIK, PDCD11

Column: 1471-2164-11-496-S2.XLSX-D0D3AS-Unnamed_50
Genes (7): TNIK, ETS2, ARID4B, AGTPBP1, ERC1, IDH3A, POLB

Column: 1471-2164-11-496-S2.XLSX-D0D3AS-Unnamed_51
Genes (7): PML, IDS, ERC1, APTX, EXT1, SIN3B, FLT1

Column: 1471-2164-11-496-S2.XLSX-D0D3AS-Unnamed_52
Genes (7): EZH1, KAT6B, MANBA, SNRK, AGTPBP1, POLB, FLT1

Column: 1471-2164-11-496-S2.XLSX-D0D3AS-Unnamed_53
Genes (7): FANCA, MAP3K5, AGTPBP1, BCOR, SIN3B, APTX, DNPEP

Column: 1471-2164-11-496-S2.XLSX-D0D3AS-Unnamed_54
Genes (7): FANCC, PPP1CB, SIN3B, FOSL2, MSH5, BCOR, KAT6B

Column: 1471-2164-11-496-S2.XLSX-D0D3AS-Unnamed_55
Genes (6): RBM23, NEDD4, DNPEP, ACSL4, ACOT9, KAT6B

Column: 1471-2164-11-496-S2.XLSX-D0D3AS-Unnamed_56
Genes (7): DNPEP, FASN, ASH1L, NFX1, FOSL2, FBXW7, NUP62

Column: 1471-2164-11-496-S2.XLSX-D0D3AS-Unnamed_57
Genes (7): FOSL2, PRKAA1, ZNF395, NMT1, ACOT9, TPCN2, BRD1

Column: 1471-2164-11-496-S2.XLSX-D0D3AS-Unnamed_58
Genes (7): PKN2, ZBTB1, METTL3, ACOT9, NUP62, CNOT4, FTSJ1

Column: 1471-2164-11-496-S2.XLSX-D0D3AS-Unnamed_59
Genes (7): RAD18, FYN, BRD1, METTL3, OXCT1, NUP62, PDCD11

Column: 1471-2164-11-496-S2.XLSX-D0D3AS-Unnamed_60
Genes (7): BRD1, ACIN1, DNAH1, CRBN, PSEN1, PRDM8, FTSJ1

Column: 1471-2164-11-496-S2.XLSX-D0D3AS-Unnamed_61
Genes (7): CCNL1, FTSJ1, RAD18, DOP1A, CDK16, PRPF31, FYN

Column: 1471-2164-11-496-S2.XLSX-D0D3AS-Unnamed_62
Genes (6): TTLL3, PHF21A, DNAH1, FYN, PSMC5, TNIK

Column: 1471-2164-11-496-S2.XLSX-D0D3AS-Unnamed_63
Genes (6): FBXO22, PRPF31, DNAH1, ERC1, INTS2, ASB1

Column: 1471-2164-11-496-S2.XLSX-D0D3AS-Unnamed_64
Genes (7): PTPN18, PRPF31, ARID4B, TTLL3, RBM25, USP36, MAPK8IP3

Column: 1471-2164-11-496-S2.XLSX-D0D3AS-Unnamed_65
Genes (7): FLT1, FOXP1, PML, RAD23B, USP37, TTLL3, FBXO22

Column: 1471-2164-11-496-S2.XLSX-D0D3AS-Unnamed_66
Genes (7): ZNF638, FBXO22, PTPN18, PTPN7, AGTPBP1, RARS1, POLB

Column: 1471-2164-11-496-S2.XLSX-D0D3AS-Unnamed_67
Genes (7): GLS, APTX, PTPN18, PTPRC, FOXP1, SIGIRR, SIN3B

Column: 1471-2164-11-496-S2.XLSX-D0D3AS-Unnamed_68
Genes (7): SNRK, ZNF638, SUMF1, RBL1, PTPRJ, KAT6B, FOXP1

Column: 1471-2164-11-496-S2.XLSX-D0D3AS-Unnamed_69
Genes (7): GLS, BCOR, RBM25, DNPEP, GSS, ZNF638, RBM3

Column: 1471-2164-11-496-S2.XLSX-D0D3AS-Unnamed_70
Genes (7): RAD23B, GLS, MSH6, BACH2, PPP1CB, FOSL2, SUMF1

Column: 1471-2164-11-496-S2.XLSX-D0D3AS-Unnamed_71
Genes (7): GSS, RREB1, SUMF1, ACOT9, GTF2H4, RARS1, RBM23

Column: 1471-2164-11-496-S2.XLSX-D0D3AS-Unnamed_72
Genes (7): MSH6, SRSF2, RBBP6, GSS, NUP62, FBXW7, SENP1

Column: 1471-2164-11-496-S2.XLSX-D0D3AS-Unnamed_73
Genes (7): RBM3, GTF2H4, MSH6, BRD1, PRKAA1, APC, SRSF7

Column: 1471-2164-11-496-S2.XLSX-D0D3AS-Unnamed_74
Genes (7): SENP1, IDH3A, GTF2H4, MTCH1, TRA2B, SRSF2, DNAJC11

Column: 1471-2164-11-496-S2.XLSX-D0D3AS-Unnamed_75
Genes (7): ZBTB10, SRSF7, FTSJ1, IDH3A, IDS, SENP1, CPAP

Column: 1471-2164-11-496-S2.XLSX-D0D3AS-Unnamed_76
Genes (7): TRA2B, APC, SNRPB, PKN2, IDS, FYN, ILF3

Column: 1471-2164-11-496-S2.XLSX-D0D3AS-Unnamed_77
Genes (7): MANBA, IDH3A, ILF3, DNAH1, METTL3, SNRPB, SP100

Column: 1471-2164-11-496-S2.XLSX-D0D3AS-Unnamed_78
Genes (7): STK4, SREBF2, LEPR, PRPF31, MAP3K5, IDS, PSEN1

Column: 1471-2164-11-496-S2.XLSX-D0D3AS-Unnamed_79
Genes (7): MANBA, MSH5, TP53BP1, TTLL3, RAD18, ILF3, STK10

Column: 1471-2164-11-496-S2.XLSX-D0D3AS-Unnamed_80
Genes (7): UGDH, LEPR, NEDD4, TP53BP1, PSMC5, FBXO22, MAP3K5

Column: 1471-2164-11-496-S2.XLSX-D0D3AS-Unnamed_81
Genes (7): NFKB1, VPS33B, MSH5, MANBA, INTS2, NSD2, UBE3A

Column: 1471-2164-11-496-S2.XLSX-D0D3AS-Unnamed_82
Genes (6): NFX1, NEDD4, USP36, MAP3K5, PTPN18, SF1

Column: 1471-2164-11-496-S2.XLSX-D0D3AS-Unnamed_83
Genes (7): CHD9, NFKB1, USP37, MSH5, NMT1, FOXP1, ZNF236

Column: 1471-2164-11-496-S2.XLSX-D0D3AS-Unnamed_84
Genes (7): EPC1, NFX1, CHD9, NEDD4, ZNF638, CNOT4, PTPN7

Column: 1471-2164-11-496-S2.XLSX-D0D3AS-Unnamed_85
Genes (7): NMT1, EPC1, DUSP16, PTPRC, GLS, NFKB1, OXCT1
